Paper: PMC8097059
Source: Rummagene, which extracts columns of genes from supplementary tables. Genes are given as human symbols even where the study used another organism, and not in the table's order.

Column: 41467_2021_22787_MOESM7_ESM.xlsx-PDTALL19_Phosphoproteome-PG_Genes
Caption: aNotch1 group on the component-2 in the same direction for both different models (Fig. **5**)  Supplementary Dataset 5
Genes (2456): AAAS AAK1 AATF ABCC1 ABCC4 ABCF1 ABI1 ABI2 ABL1 ABL2 ABLIM1 ABRAXAS1 ACACA ACAP1 ACAP2 ACD ACIN1 ACLY ACSS2 ACTB ACTL6A ADAR ADD1 ADD3 ADGRG1 ADRM1 AEBP2 AFDN AFF1 AFF2 AFF3 AFF4 AGAP2 AGFG1 AGGF1 AGO2 AGPS AHCTF1 AHDC1 AHNAK AKAP1 AKAP11 AKAP13 AKAP17A AKAP5 AKAP9 AKIRIN1 AKIRIN2 AKNA AKT1 AKT2 ALDOA ALG3 ALKBH5 ALMS1 ALS2 ALYREF AMFR AMMECR1L AMOT AMPD2 ANAPC1 ANAPC2 ANAPC4 ANKLE2 ANKRD10 ANKRD11 ANKRD12 ANKRD13D ANKRD17 ANKRD23 ANKRD27 ANKS1A ANLN AP2A1 AP2M1 AP3B1 AP3D1 APBB1IP APBB2 APC APEH API5 APIP APLF APPL1 ARAF ARAP1 ARFGAP1 ARFGAP2 ARFGAP3 ARFGEF1 ARFGEF2 ARGLU1 ARHGAP1 ARHGAP10 ARHGAP11A ARHGAP15 ARHGAP17 ARHGAP19 ARHGAP21 ARHGAP25 ARHGAP27 ARHGAP30 ARHGAP32 ARHGAP35 ARHGAP4 ARHGAP45 ARHGAP5 ARHGAP9 ARHGDIB ARHGEF1 ARHGEF11 ARHGEF2 ARHGEF6 ARHGEF7 ARID1A ARID1B ARID2 ARID3A ARID4A ARID4B ARID5B ARK2N ARL6IP4 ARL6IP6 ARMC1 ARMC10 ARMCX3 ARPP19 ARPP21 ARRB1 ASAP1 ASF1A ASH1L ASH2L ASMTL ASPM ASPSCR1 ASXL2 ATAD2 ATAD2B ATAD5 ATF1 ATF2 ATF7 ATF7IP ATG16L1 ATG2B ATG9A ATL3 ATN1 ATP11B ATP11C ATP13A3 ATP2A2 ATP2A3 ATP5F1C ATP7A ATP8A1 ATRX ATXN1 ATXN1L ATXN2 ATXN2L ATXN3 ATXN7L3 ATXN7L3B AUTS2 BABAM1 BACH1 BAD BAG3 BAG4 BAG6 BAHCC1 BAHD1 BANP BAP1 BATF3 BAZ1A BAZ1B BAZ2A BBLN BBX BCAS3 BCKDK BCL10 BCL11A BCL11B BCL2L12 BCL2L13 BCL6 BCL7A BCL7B BCL7C BCL9 BCL9L BCLAF1 BCLAF3 BCOR BCORL1 BCR BEND3 BEND5 BET1L BICRA BIN1 BIN2 BLTP3A BLTP3B BMP2K BNIP2 BOD1L1 BORA BORCS6 BPTF BRAF BRAP BRAT1 BRCA1 BRCA2 BRD1 BRD2 BRD3 BRD4 BRD7 BRD8 BRD9 BRF1 BRF2 BRIP1 BRIX1 BRPF1 BRPF3 BRWD1 BSDC1 BSG BUB1 BUB1B BUD13 C12orf43 C14orf93 C16orf54 C19orf47 C1orf174 C1orf198 C1orf21 C1orf35 C2CD2L C2CD3 C2CD5 C8orf33 C8orf88 C9orf40 C9orf78 CAAP1 CABIN1 CABLES2 CAD CAMK1D CAMK4 CAMKK1 CAMKK2 CAMSAP1 CANX CAP1 CAPG CARD11 CARHSP1 CARMIL2 CASC3 CASKIN2 CASP2 CASP3 CASP4 CASP8AP2 CAST CBFA2T2 CBFA2T3 CBL CBLL1 CBX4 CBX5 CBX8 CCAR1 CCAR2 CCDC120 CCDC14 CCDC18 CCDC28B CCDC6 CCDC61 CCDC71 CCDC82 CCDC85C CCDC86 CCDC88A CCDC88B CCDC88C CCDC9 CCDC92 CCDC97 CCM2 CCNB2 CCND3 CCNE1 CCNE2 CCNF CCNK CCNL1 CCNL2 CCNT2 CCNY CCNYL1 CCP110 CCT6A CD109 CD2 CD2AP CD2BP2 CD44 CD47 CD5 CD99 CDAN1 CDC20 CDC23 CDC25B CDC26 CDC27 CDC40 CDC5L CDC7 CDCA2 CDCA3 CDCA5 CDCA7L CDCA8 CDK1 CDK11A CDK11B CDK12 CDK13 CDK16 CDK17 CDK18 CDK5RAP2 CDK7 CDK9 CDKN1B CDKN2AIP CDR2 CDS2 CDT1 CDYL CEBPB CEBPE CENPA CENPB CENPC CENPF CENPH CENPI CENPL CENPM CENPN CENPO CENPT CENPU CENPV CEP128 CEP131 CEP135 CEP152 CEP170 CEP192 CEP250 CEP295 CEP350 CEP41 CEP43 CEP55 CEP57 CEP57L1 CEP68 CEP72 CEP76 CEP78 CEP97 CERT1 CETN2 CFAP47 CFAP97 CFL1 CFTR CHAF1A CHAF1B CHAMP1 CHCHD3 CHD1 CHD2 CHD3 CHD4 CHD8 CHD9 CHEK1 CHERP CHFR CHLSN CHMP7 CHTF18 CIAPIN1 CIC CIT CIZ1 CKAP5 CLASP1 CLASP2 CLASRP CLGN CLINT1 CLIP1 CLIP2 CLIP4 CLK3 CLSPN CMTM8 CNNM3 CNOT12 CNOT2 CNOT3 CNOT4 CNP CNST CNTRL CNTROB COASY COG3 COIL COPA COPB2 COPE COPRS CORO7 CPAP CPNE3 CPSF1 CPSF4 CPSF7 CRAMP1 CREB1 CREBBP CREM CRKL CROCC CRTC1 CRTC2 CRTC3 CRYBG1 CSNK1A1 CSNK1D CSNK1E CSNK2B CSRP1 CSTF2 CSTF2T CTDP1 CTDSPL2 CTNNB1 CTNNBL1 CTNND1 CTPS1 CTTN CTTNBP2NL CUEDC2 CUL4A CUL4B CUL9 CUX1 CWC22 CWC25 CWF19L2 CXCR4 CXorf38 CYLD DAB2 DAP DAXX DBF4 DBN1 DBNL DBR1 DCAF1 DCAF10 DCAF12 DCAF15 DCAF5 DCAF6 DCK DCP1A DCP1B DCP2 DCTN2 DCTPP1 DCUN1D5 DDA1 DDB2 DDI2 DDX1 DDX10 DDX17 DDX20 DDX21 DDX42 DDX5 DDX51 DDX54 DDX59 DEAF1 DEDD DEK DENND1A DENND1B DENND1C DENND4A DENND4C DENND6A DENR DEPDC1 DEPDC1B DEPDC5 DFFA DGCR8 DGKA DGKI DGKZ DHX16 DHX29 DHX30 DHX8 DHX9 DIAPH1 DIDO1 DIP2B DKC1 DLEU7 DLG1 DLGAP4 DLGAP5 DMAP1 DMXL1 DMXL2 DNAJA1 DNAJB6 DNAJC19 DNAJC2 DNAJC5 DNAJC9 DNM1L DNM2 DNMT1 DNMT3A DNTT DNTTIP1 DNTTIP2 DOCK10 DOCK11 DOCK2 DOCK7 DOCK8 DOK3 DONSON DOP1A DOP1B DOT1L DPF2 DPM1 DPYD DPYSL2 DROSHA DSG2 DSN1 DSTN DTL DTX3L DUS3L DUSP16 DUT DVL3 DYNC1H1 DYNC1I2 DYNC1LI1 DYNC1LI2 DYRK1A E2F4 E2F7 E2F8 EAF1 EBAG9 ECT2 EDC3 EDC4 EDEM1 EEF1B2 EEF1D EEF1G EEF2 EEF2K EEPD1 EFHD2 EFR3A EHBP1 EHBP1L1 EHD1 EHD2 EHMT1 EHMT2 EI24 EIF2A EIF2AK2 EIF2AK3 EIF2AK4 EIF2B5 EIF2S2 EIF3B EIF3E EIF3F EIF3G EIF3H EIF3J EIF3K EIF4A3 EIF4B EIF4EBP1 EIF4EBP2 EIF4ENIF1 EIF4G1 EIF4G2 EIF4G3 EIF5B ELAC2 ELAVL1 ELF1 ELF2 ELF4 ELK1 ELK4 ELL ELMO1 ELOVL5 EMC4 EMD EML4 EMSY ENO1 EOMES EP300 EP400 EPB41 EPB41L2 EPC1 EPN1 EPRS1 EPS15 EPS15L1 ERBIN ERCC6 ERCC6L ERF ERG ESCO2 ESF1 ESS2 ESYT1 ESYT2 ETS1 ETV3 ETV6 EVI2B EVL EXO1 EXOC2 EXOSC9 EZH2 FAF1 FAM117A FAM117B FAM120A FAM120C FAM169A FAM193A FAM53B FAM53C FAM76B FANCD2 FANCE FANCI FASN FBH1 FBL FBRS FBRSL1 FBXL20 FBXO28 FBXO38 FBXO4 FBXW9 FCHO1 FERMT3 FGD3 FILIP1L FIP1L1 FKBP15 FKBP3 FKBP5 FKBP8 FLCN FLI1 FLII FLNA FLYWCH2 FMNL1 FNBP1 FNBP4 FOSL2 FOXJ2 FOXK1 FOXK2 FOXO3 FOXP1 FRMD4A FRMD6 FRYL FTSJ1 FTSJ3 FUBP1 FUBP3 FUNDC2 FUS FXR1 FXR2 FYB1 FYN G3BP1 GAB2 GAPDH GAPVD1 GARIN5B GART GAS2L1 GAS7 GATA3 GATAD2A GATAD2B GBF1 GCSAM GDI2 GEMIN2 GEMIN5 GFI1 GFPT1 GGA3 GIGYF1 GIGYF2 GINS2 GIT1 GIT2 GLCCI1 GLE1 GLUL GMIP GNL1 GOLGA3 GOLGA4 GOLGA5 GOLGB1 GON4L GORASP2 GPALPP1 GPATCH11 GPATCH2L GPATCH8 GPBP1 GPI GPKOW GPN1 GPR174 GPRASP2 GPS1 GPSM2 GRAMD1B GRAP GRAP2 GRIP1 GRIPAP1 GRK2 GRWD1 GSDMD GSE1 GSK3A GSK3B GTF2F1 GTF2H1 GTF2I GTF3C1 GTF3C2 GTF3C3 GTF3C4 GTPBP1 GTSE1 GYS1 GZF1 H1-10 H1-2 H1-3 H1-4 H1-5 H3C1 H4C1 HACE1 HAPSTR1 HARS1 HARS2 HASPIN HAUS6 HBS1L HCFC1 HCLS1 HDAC1 HDAC4 HDAC6 HDAC7 HDGF HDGFL2 HEBP2 HECA HECTD1 HECTD4 HELZ HEMGN HEXIM2 HGSNAT HIRA HIRIP3 HIVEP1 HIVEP2 HJURP HLA-A HMBOX1 HMG20A HMGA1 HMGB1 HMGB2 HMGCS1 HMGN1 HMGN3 HMGXB4 HNRNPA1 HNRNPA2B1 HNRNPA3 HNRNPAB HNRNPC HNRNPD HNRNPDL HNRNPH1 HNRNPH3 HNRNPK HNRNPL HNRNPM HNRNPU HNRNPUL1 HOMEZ HOXB4 HP1BP3 HPS4 HPS5 HS1BP3 HSF1 HSP90AA1 HSP90AB1 HSPA4 HSPA8 HSPB1 HSPD1 HSPH1 HTATSF1 HTT HUWE1 HYCC1 IARS1 IBTK ICE1 ICE2 IFI16 IFIH1 IFNAR2 IKBKB IKBKG IKZF1 IKZF2 IKZF5 IL17RA ILF3 ILKAP ILRUN IMPDH2 INCENP INF2 ING5 INO80D INO80E INPP4A INPP5D INPP5F INPPL1 INTS1 INTS10 INTS12 INTS13 INTS3 INTS6 IQGAP1 IQGAP2 IQSEC1 IRAG2 IRF2BP1 IRF2BP2 IRF2BPL IRS1 ISL2 ITFG2 ITGA4 ITGB3BP ITM2A ITPR1 ITPR2 ITPR3 ITPRID2 ITSN1 ITSN2 IVNS1ABP IWS1 JADE1 JADE2 JADE3 JAK3 JAKMIP1 JARID2 JMJD1C JMY JOSD1 JPH1 JPT1 JPT2 JUND KANSL1 KANSL3 KAT5 KAT6A KAT7 KAT8 KATNA1 KBTBD11 KCTD12 KDM1A KDM1B KDM2A KDM2B KDM3A KDM3B KDM5A KDM5C KDM6A KGD4 KHDRBS1 KHNYN KHSRP KIAA0586 KIAA0930 KIAA1143 KIDINS220 KIF11 KIF13B KIF18B KIF1B KIF20A KIF20B KIF21B KIF22 KIF2A KIF4A KIF5B KIF7 KIFAP3 KIFC1 KIZ KLC2 KLC4 KLF12 KLF16 KLF3 KLHL22 KMT2A KMT2B KMT2C KMT2D KMT2E KMT5A KNL1 KNOP1 KPNA2 KPNA6 KRI1 KRR1 KTN1 L3MBTL2 L3MBTL3 LAIR1 LAMTOR1 LARP1 LARP1B LARP4 LARP4B LARP7 LAS1L LASP1 LAT LATS1 LBR LCK LCP1 LCP2 LDB1 LDHA LEF1 LENG1 LEO1 LGALS8 LIG1 LIG3 LIMA1 LIMD1 LIME1 LIN37 LIN52 LIN54 LIN9 LIPE LMNA LMNB1 LMNB2 LMO7 LNPEP LNPK LRBA LRCH1 LRCH3 LRCH4 LRIF1 LRRC41 LRRC47 LRRFIP1 LRRFIP2 LRWD1 LSM11 LSM12 LSM14A LSP1 LUC7L2 LUC7L3 LUZP1 LYL1 LYSMD2 LZTS1 MACF1 MACO1 MACROH2A1 MAD1L1 MADD MAF1 MAFK MAGED2 MAML1 MAP1A MAP1S MAP2K2 MAP2K4 MAP2K7 MAP3K2 MAP3K20 MAP3K3 MAP3K4 MAP3K7 MAP4 MAP4K1 MAP4K4 MAP4K5 MAP7 MAP7D1 MAP7D3 MAPK14 MAPK1IP1L MAPKAPK2 MAPRE2 MARCKS MARCKSL1 MARF1 MARK2 MARK3 MAST2 MAST3 MAST4 MASTL MAT2B MATR3 MAVS MBD1 MBIP MBOAT7 MCM2 MCM3 MCM3AP MCM4 MCM6 MCM7 MCM8 MCM9 MCMBP MCOLN1 MCRIP1 MCRS1 MDC1 MDM4 MDN1 MECP2 MED1 MED12 MED12L MED13 MED13L MED14 MED16 MED19 MED24 MED26 MED30 MED8 MED9 MEF2A MEF2D MELK MEN1 MEPCE METTL13 METTL18 METTL3 MEX3A MEX3B MEX3C MEX3D MFF MFSD6 MGA MGP MIA3 MIB2 MICAL1 MICALL1 MIDEAS MIEF1 MIER1 MIIP MINK1 MIOS MIS18A MIS18BP1 MKI67 MKNK1 MLF2 MLH1 MLLT10 MLLT3 MLLT6 MNAT1 MOB3A MOCS2 MON1B MON2 MORC2 MORC3 MOV10 MPHOSPH9 MPLKIP MPP1 MPRIP MRGBP MRTFA MRTFB MRTO4 MSANTD2 MSANTD3 MSH6 MSL1 MSL2 MSL3 MSN MTA1 MTA2 MTA3 MTBP MTCH1 MTCL1 MTCL2 MTDH MTFR1 MTFR1L MTM1 MTMR1 MTMR12 MTMR3 MTMR6 MTSS2 MUS81 MVD MYB MYBBP1A MYBL2 MYC MYCBP2 MYEF2 MYH10 MYH9 MYO18A MYO1G MYO7B MYO9B MYPOP MYSM1 N4BP1 N4BP2 NAA10 NAA30 NAB1 NAB2 NAGK NAP1L1 NAP1L4 NAPA NASP NBEAL2 NBN NCAPD2 NCAPD3 NCAPG NCAPH NCAPH2 NCBP1 NCBP2 NCBP3 NCK1 NCK2 NCKAP5L NCOA1 NCOA2 NCOA3 NCOA5 NCOA6 NCOR1 NCOR2 NDC1 NDE1 NDRG1 NDRG2 NDRG3 NDUFV3 NEDD1 NEDD4 NEDD4L NEIL3 NEK1 NEK4 NEK7 NEK9 NELFA NELFB NELFE NEO1 NET1 NEXN NF1 NF2 NFATC1 NFATC2 NFATC2IP NFATC3 NFIA NFIC NFIX NFKB1 NFKBIE NFRKB NFX1 NFXL1 NFYA NHERF1 NIBAN1 NIBAN2 NIFK NIPBL NKAP NKTR NMNAT1 NMT1 NOAZFP NOC2L NOL4L NOL8 NOLC1 NOM1 NONO NOP2 NOP56 NOP58 NOSIP NPAT NPM1 NR2C1 NR2C2 NR3C1 NRBP1 NRDC NRF1 NRM NSD1 NSD2 NSD3 NSF NSFL1C NSL1 NSMCE3 NSUN2 NTHL1 NUCKS1 NUCLEOLIN NUFIP1 NUFIP2 NUMA1 NUMB NUP107 NUP133 NUP153 NUP155 NUP160 NUP188 NUP205 NUP210 NUP214 NUP35 NUP42 NUP43 NUP50 NUP58 NUP88 NUP93 NUP98 NUSAP1 OBI1 OCIAD1 ODF2 OFD1 OGFR OGT OIP5 ORAI1 ORAI2 ORC1 ORC2 ORC6 OSBP OSBPL11 OSBPL3 OSBPL5 OSBPL8 OSBPL9 OTUD4 OTUD5 OXSR1 PA2G4 PABIR1 PABIR2 PABPC1 PABPN1 PACC1 PACS1 PAG1 PAICS PAK1 PAK1IP1 PAK2 PAK4 PALLD PALM2AKAP2 PAN3 PANK1 PANK2 PAPOLA PAPOLG PARD3 PARD6A PARG PARN PARP1 PARP10 PARP12 PARP14 PASK PATL1 PATZ1 PAXBP1 PAXX PBDC1 PBK PBRM1 PBX2 PCBP1 PCBP2 PCDH10 PCF11 PCGF1 PCIF1 PCLAF PCM1 PCNP PCNT PCYT1A PDCD4 PDE3B PDE7A PDHA1 PDS5A PDS5B PDZD8 PEA15 PEAK1 PECAM1 PELP1 PER1 PEX1 PEX14 PEX19 PEX5L PFAS PFKP PGAM1 PGK1 PGM1 PGM2 PGM2L1 PGM3 PGRMC1 PGRMC2 PHACTR2 PHACTR4 PHC1 PHC2 PHC3 PHF10 PHF12 PHF14 PHF2 PHF20 PHF23 PHF3 PHF6 PHF8 PHIP PHKA2 PHKB PHLDB2 PHRF1 PI4K2A PI4K2B PI4KA PI4KB PIAS1 PIAS2 PIEZO1 PIK3R5 PIKFYVE PIP4P1 PIP4P2 PITPNC1 PITPNM1 PITPNM2 PJA2 PKD2 PKM PKMYT1 PKN1 PKN2 PKNOX1 PLAGL2 PLCG1 PLCL1 PLCL2 PLEC PLEKHA2 PLEKHA5 PLEKHA7 PLEKHF1 PLEKHF2 PLEKHG2 PLEKHG3 PLEKHM2 PLEKHO2 PLK1 PLPP6 PLXNC1 PML PNISR PNKP PNN PNPLA2 PNPLA6 POC1B POC5 POF1B POGZ POLA1 POLA2 POLD3 POLDIP3 POLM POLR1F POLR1G POLR2A POM121 POM121C POP1 POU2F1 POU3F2 PPA2 PPFIA1 PPHLN1 PPIG PPIL4 PPIP5K1 PPIP5K2 PPM1D PPM1H PPP1CA PPP1CB PPP1R10 PPP1R11 PPP1R12A PPP1R12C PPP1R18 PPP1R35 PPP1R7 PPP1R9B PPP2R5D PPP4R2 PPP4R3A PPP6R1 PPP6R2 PRC1 PRDM2 PREX1 PRIMPOL PRKAA1 PRKAB1 PRKAB2 PRKACA PRKAR1A PRKAR1B PRKCB PRKCD PRKCQ PRKD2 PRKD3 PRKDC PRKRA PRLR PRP4K PRPF3 PRPF31 PRPF38B PRPF40A PRPF6 PRPSAP1 PRPSAP2 PRR11 PRR12 PRR14 PRR14L PRRC2A PRRC2B PRRC2C PSD4 PSEN1 PSIP1 PSMA5 PSMB10 PSMC3 PSMD1 PSMD11 PSMD2 PSME2 PSMF1 PSPC1 PTBP1 PTDSS1 PTDSS2 PTK2B PTMS PTPN1 PTPN2 PTPN22 PTPN7 PTPRC PTPRCAP PUM1 PUM2 PURB PVRIG PWP1 PWWP2A PYGO2 QRICH1 QSER1 R3HDM1 RAB11FIP1 RAB14 RAB18 RAB32 RAB3GAP2 RAB3IP RAB7A RAB8A RABEP1 RABEP2 RABGAP1L RABGEF1 RABL6 RACGAP1 RAD18 RAD23B RAD54L2 RAF1 RAI1 RALBP1 RALGAPA1 RALGAPA2 RALGAPB RALGPS2 RALY RAMAC RANBP1 RANBP2 RANBP3 RANBP9 RANGAP1 RAP1GAP2 RAPGEF1 RASAL3 RASGRP2 RAVER1 RB1 RB1CC1 RBBP4 RBBP6 RBBP8 RBCK1 RBL1 RBL2 RBM10 RBM12 RBM12B RBM14 RBM15 RBM15B RBM17 RBM23 RBM25 RBM26 RBM27 RBM33 RBM34 RBM39 RBM4 RBM4B RBM5 RBM6 RBM7 RBM8A RBMX RBMX2 RBMXL1 RBPJ RC3H1 RCC1 RCOR1 RCOR2 RCSD1 RECQL4 RECQL5 REEP4 RELCH REPS1 RERE RESF1 REST RETREG1 REV3L REXO1 RFC1 RFC3 RFLNB RFTN1 RFX1 RFX2 RFX3 RFX5 RFX7 RGCC RGS10 RGS14 RGS3 RIC1 RIC8A RIF1 RIN3 RING1 RIPK1 RIPOR1 RIPOR2 RLF RLIM RMDN3 RMI1 RMP64 RNASEH1 RNF113A RNF123 RNF168 RNF169 RNF2 RNF20 RNF213 RNF214 RNF31 RNF34 RNF8 RNPC3 RNPEP RORC RPA1 RPAIN RPAP1 RPAP3 RPGR RPL12 RPL13 RPL18A RPL23A RPL3 RPL30 RPL34 RPL4 RPLP2 RPRD1B RPRD2 RPS17 RPS2 RPS27 RPS3 RPS3A RPS6 RPS6KA3 RPS8 RPSA RPTOR RPUSD2 RRAGC RRAS2 RREB1 RRP15 RRP1B RRP8 RSBN1L RSF1 RSL1D1 RSRC2 RTF1 RTKN2 RTN3 RTN4 RUBCN RUFY1 RUFY2 RUNX1 RUNX2 RYBP SAAL1 SACS SAFB SAFB2 SALL2 SAMD1 SAMD4B SAMSN1 SAP130 SAP30BP SART1 SART3 SASH3 SATB1 SAXO6 SBF1 SBNO1 SCAF1 SCAF11 SCAF4 SCAF8 SCAMP2 SCAMP3 SCAP SCFD1 SCML2 SCNM1 SCRIB SCYL2 SCYL3 SDCCAG8 SDE2 SEC16A SEC22B SEC24B SEC31A SEC61B SELENOH SELPLG SEMA4D SENP1 SENP3 SENP5 SENP6 SENP7 SERBP1 SETD1A SETD1B SETD2 SETD5 SETDB1 SETMAR SETX SF1 SF3B1 SF3B2 SFPQ SFT2D1 SGO1 SGPP1 SGTA SH2D3C SH3BP4 SH3BP5L SH3KBP1 SHARPIN SHKBP1 SIK2 SIK3 SIN3A SIN3B SIPA1 SIPA1L1 SIRT1 SIRT2 SIRT6 SIT1 SIX6 SKA3 SKIC2 SKP2 SLAIN2 SLBP SLC12A6 SLC12A7 SLC16A1 SLC18B1 SLC1A4 SLC25A46 SLC25A5 SLC26A6 SLC30A6 SLC35B2 SLC35H1 SLC38A1 SLC39A10 SLC39A11 SLC41A3 SLC4A1AP SLC4A2 SLC4A4 SLC4A7 SLC66A2 SLC7A6OS SLC9A1 SLCO4A1 SLF2 SLK SLTM SLU7 SLX4 SLX9 SMAD2 SMAP2 SMARCA2 SMARCA4 SMARCA5 SMARCAD1 SMARCAL1 SMARCC1 SMARCC2 SMARCD2 SMARCE1 SMC3 SMC4 SMC5 SMCR8 SMG7 SMG9 SMN1 SMPD4 SNAP23 SNAPC4 SNAPIN SNIP1 SNRK SNRNP70 SNRPA SNRPA1 SNTB2 SNUPN SNW1 SNX1 SNX16 SNX17 SNX2 SNX20 SON SORL1 SOS1 SP1 SP100 SP110 SP140L SP2 SP3 SP4 SPAG1 SPAG5 SPAG7 SPAG9 SPAST SPEN SPICE1 SPIN1 SPINDOC SPN SPOP SPRTN SPTAN1 SPTBN1 SQSTM1 SRC SREBF2 SREK1 SRF SRFBP1 SRP72 SRPK1 SRPRB SRRM1 SRRM2 SRRT SRSF1 SRSF10 SRSF11 SRSF2 SRSF3 SRSF4 SRSF5 SRSF6 SRSF7 SRSF9 SSB SSBP2 SSBP3 SSH2 SSR1 SSX2IP STAG1 STAG2 STAMBPL1 STARD3NL STAT1 STAT3 STAT4 STAT5A STAT5B STAU1 STAU2 STIM1 STIM2 STK10 STK11 STK11IP STK17A STK26 STK3 STMN1 STMN3 STRIP1 STRN STRN3 STUB1 STXBP5 SUB1 SUCO SUDS3 SUFU SUGP1 SUGP2 SUMO1 SUN2 SUPT16H SUPT20H SUPT5H SUPT6H SUPT7L SURF6 SUV39H1 SUV39H2 SVIL SYAP1 SYMPK SYNCRIP SYNE1 SYNE2 SYNJ1 SYNJ2 SYNPO2 SYNRG SZRD1 TAB1 TAB2 TAB3 TACC3 TAF1 TAF12 TAF15 TAF1D TAF2 TAF3 TAF4 TAF6 TAF7 TAF9 TAGLN2 TAL1 TALDO1 TANC2 TAOK2 TAPBP TARBP2 TARDBP TASOR TASOR2 TAX1BP1 TBC1D1 TBC1D10A TBC1D10B TBC1D10C TBC1D14 TBC1D15 TBC1D22A TBC1D22B TBC1D24 TBC1D25 TBC1D4 TBC1D5 TBC1D9B TBCK TCEA1 TCEAL4 TCF12 TCF20 TCF25 TCF3 TCF4 TCF7 TCOF1 TDRD3 TENT2 TEPSIN TERF1 TERF2 TERF2IP TESPA1 TET1 TEX2 TFAP2C TFAP4 TFDP1 TFDP2 TFE3 TFG TFIP11 TFPT TGIF2 TGM1 THAP7 THOC2 THOC5 THOP1 THRAP3 TIAM1 TICRR TIMELESS TINF2 TJAP1 TJP2 TK1 TLE3 TLE4 TLK1 TLK2 TLN1 TMCC1 TMCC2 TMED8 TMEM115 TMEM131 TMEM160 TMEM201 TMEM209 TMEM230 TMEM245 TMEM26 TMEM40 TMEM94 TMF1 TMIGD2 TMPO TMSB4X TMX1 TMX2 TNFAIP3 TNIK TNRC18 TNRC6B TNRC6C TOE1 TOM1 TOMM22 TOMM70 TONSL TOP1 TOP2A TOP2B TOPBP1 TOPORS TOR1AIP1 TOX TOX4 TP53BP1 TP53BP2 TPD52L2 TPI1 TPR TPRN TPX2 TRA2A TRA2B TRAF2 TRAF3IP3 TRAFD1 TRAM1 TRAPPC12 TRAPPC8 TRAPPC9 TRERF1 TRIM11 TRIM22 TRIM24 TRIM28 TRIM33 TRIM41 TRIM56 TRIP11 TRIP12 TRMT1 TRMT1L TRPT1 TRRAP TSC2 TSC22D4 TSEN54 TSLIG2 TSSC4 TTC33 TTC7A TTF1 TTK TTYH3 TUBA1B TUBB TUBB6 TWF1 TXLNA TXLNG TXNDC9 U2AF2 U2SURP UBA1 UBAP1 UBAP2L UBASH3A UBE2J1 UBE2O UBE2T UBE3B UBE4B UBFD1 UBL4A UBN1 UBN2 UBQLN4 UBR1 UBR4 UBR7 UBXN1 UCHL3 UCK1 UCKL1 UFD1 UHRF1 UHRF2 UIMC1 ULK1 UNC13D UNC45A UNG UNK UNKL UPF1 UPF3B URI1 USP1 USP10 USP11 USP14 USP15 USP16 USP20 USP21 USP24 USP28 USP32 USP34 USP36 USP39 USP42 USP47 USP5 USP6NL USP8 USP9X UTP14A UTP20 UVRAG VAPA VAPB VAT1 VCF1 VDAC1 VDAC2 VGLL4 VIM VIPAS39 VIPR2 VIRMA VPS13B VPS13C VPS13D VPS51 VRK3 WAC WAPL WASF1 WASF2 WASHC2A WASHC5 WBP11 WDCP WDHD1 WDR20 WDR24 WDR26 WDR33 WDR43 WDR44 WDR62 WDR74 WDR77 WDTC1 WEE1 WIPF1 WIZ WNK1 WRAP53 WRN WRNIP1 WTAP WWC3 WWP2 XPC XPO1 XPO4 XPO6 XRCC1 XRCC5 XRCC6 XRN1 XRN2 YAF2 YBX1 YBX3 YEATS2 YJU2B YLPM1 YRDC YTHDC1 YTHDC2 YWHAE YY1 ZBED4 ZBED6 ZBTB1 ZBTB11 ZBTB17 ZBTB21 ZBTB3 ZBTB33 ZBTB37 ZBTB40 ZBTB44 ZBTB6 ZBTB7A ZBTB9 ZC3H11A ZC3H13 ZC3H14 ZC3H18 ZC3H4 ZC3H7B ZC3HAV1 ZC3HC1 ZCCHC17 ZCCHC8 ZDHHC18 ZDHHC5 ZEB1 ZEB2 ZFAND2B ZFAND3 ZFAND5 ZFC3H1 ZFP36L2 ZFP62 ZFR ZFYVE16 ZFYVE19 ZHX1 ZKSCAN1 ZKSCAN8 ZMYM2 ZMYM3 ZMYM4 ZMYM6 ZMYND8 ZNF106 ZNF142 ZNF148 ZNF185 ZNF217 ZNF219 ZNF22 ZNF263 ZNF276 ZNF280C ZNF280D ZNF281 ZNF286A ZNF292 ZNF316 ZNF318 ZNF326 ZNF335 ZNF362 ZNF384 ZNF394 ZNF395 ZNF397 ZNF407 ZNF408 ZNF428 ZNF445 ZNF462 ZNF496 ZNF507 ZNF512B ZNF513 ZNF518A ZNF521 ZNF526 ZNF551 ZNF574 ZNF579 ZNF592 ZNF609 ZNF618 ZNF638 ZNF639 ZNF644 ZNF646 ZNF687 ZNF691 ZNF740 ZNF764 ZNF777 ZNF792 ZNF800 ZNHIT6 ZNRF1 ZNRF2 ZRANB2 ZRSR2 ZSCAN2 ZSCAN25 ZSCAN29 ZW10 ZYX ZZEF1

Column: 41467_2021_22787_MOESM8_ESM.xlsx-Dataset1_T-ALL_Cell-Lines-Kinase_Gene
Caption: based on the relative hyper- or dephosphorylation of the majority of its substrates47 (Fig. **6**)  Supplementary Dataset 6
Genes (246): ABL1 ABL2 ACTR2 ACVR1B ACVR2B AKT1 AKT2 AKT3 ARAF ATM ATR AURKA AURKB AURKC BCKDK BLVRA BRAF BRSK1 BRSK2 BUB1 CAMK1 CAMK1G CAMK2A CAMK2B CAMK2D CAMK2G CAMK4 CAMKK1 CAMKK2 CDC42BPA CDC42BPB CDC7 CDK1 CDK14 CDK16 CDK19 CDK2 CDK3 CDK4 CDK5 CDK6 CDK7 CDK9 CHEK1 CHEK2 CHUK CILK1 CLK1 CLK2 CLK4 CSK CSNK1A1 CSNK1D CSNK1E CSNK1G1 CSNK1G2 CSNK1G3 CSNK2A1 CSNK2A2 CSNK2B DAPK1 DAPK2 DAPK3 DMPK DYRK1A DYRK2 DYRK3 EEF2K EGFR EIF2AK1 EIF2AK2 EIF2AK3 ERBB2 ERBB4 FGFR1 FGR FLT3 FRK FYN GRK1 GRK2 GRK3 GRK4 GRK5 GRK6 GRK7 GSK3A GSK3B HASPIN HCK HIPK1 HIPK2 IKBKB ILK INSR IRAK1 ITK JAK2 JAK3 KIT LCK LIMK1 LIMK2 LMTK2 LYN MAK MAP2K1 MAP2K2 MAP2K3 MAP2K4 MAP2K5 MAP2K6 MAP2K7 MAP3K1 MAP3K10 MAP3K11 MAP3K12 MAP3K5 MAP3K6 MAP3K7 MAP3K8 MAP4K3 MAP4K4 MAPK1 MAPK10 MAPK11 MAPK12 MAPK13 MAPK14 MAPK15 MAPK3 MAPK6 MAPK7 MAPK8 MAPK9 MAPKAPK2 MAPKAPK3 MAPKAPK5 MARK1 MARK2 MARK3 MARK4 MELK MET MINK1 MKNK1 MKNK2 MOK MOS MST1 MTOR MYLK NEK1 NEK2 NEK6 NLK NTRK1 NUAK1 PAK1 PAK2 PAK3 PAK4 PAK5 PAK6 PBK PDK1 PDK2 PDK3 PDK4 PDPK1 PIM1 PIM2 PIM3 PKD1 PKD2 PKMYT1 PKN1 PLK1 PLK2 PLK3 PLK4 PNCK PRKAA1 PRKAA2 PRKACA PRKACB PRKACG PRKCA PRKCB PRKCD PRKCE PRKCG PRKCH PRKCI PRKCQ PRKCZ PRKD1 PRKD2 PRKDC PRKG1 PRKG2 RAF1 RET ROCK1 ROCK2 RPS6KA1 RPS6KA2 RPS6KA3 RPS6KA5 RPS6KB1 RPS6KB2 SGK1 SGK3 SIK2 SLK SMG1 SRC SRPK1 STK10 STK11 STK25 STK3 STK38 STK38L STK4 SYK TAF1 TEC TESK1 TGFBR2 TLK1 TLK2 TNK2 TRPM6 TRPM7 TTK TYK2 UHMK1 ULK1 VRK1 VRK2 VRK3 WEE1 WNK1 WNK2 ZAP70

Column: 41467_2021_22787_MOESM8_ESM.xlsx-Dataset2_DND-41_Pers-Par-Kinase_Gene; 41467_2021_22787_MOESM8_ESM.xlsx-Dataset2_DND-41_Pers-GSI-Kinase_Gene
Caption: based on the relative hyper- or dephosphorylation of the majority of its substrates47 (Fig. **6**)  Supplementary Dataset 6
Genes (233): AAK1 ABL1 ACTR2 ACVR1B ACVR2B AKT1 AKT2 AKT3 ALK ARAF ATM ATR AURKA AURKB AURKC BCKDK BCR BLK BLVRA BRAF BTK BUB1 CAMK1 CAMK1G CAMK2A CAMK2B CAMK2D CAMK2G CAMK4 CDC42BPA CDC42BPB CDC7 CDK1 CDK14 CDK16 CDK2 CDK3 CDK4 CDK5 CDK6 CDK7 CDK9 CHEK1 CHEK2 CHUK CILK1 CLK1 CLK2 CLK3 CSK CSNK1A1 CSNK1D CSNK1E CSNK1G1 CSNK1G2 CSNK1G3 CSNK2A1 CSNK2A2 CSNK2B DAPK1 DAPK2 DMPK DYRK1A DYRK2 DYRK3 EEF2K EGFR EIF2AK2 EPHA2 ERBB2 ERBB3 FGR FLT1 FLT3 FRK FYN GRK2 GRK3 GRK4 GRK5 GRK6 GSK3A GSK3B GTF2F1 HASPIN HIPK1 HIPK2 IKBKB INSR IRAK1 ITK JAK2 JAK3 KIT LCK LIMK1 LIMK2 LMTK2 LYN MAK MAP2K1 MAP2K2 MAP2K3 MAP2K4 MAP2K5 MAP2K6 MAP2K7 MAP3K1 MAP3K10 MAP3K7 MAP3K8 MAP4K3 MAP4K4 MAPK1 MAPK10 MAPK11 MAPK12 MAPK13 MAPK14 MAPK15 MAPK3 MAPK6 MAPK7 MAPK8 MAPK9 MAPKAPK2 MAPKAPK3 MAPKAPK5 MARK1 MARK2 MARK3 MARK4 MELK MET MINK1 MKNK1 MKNK2 MOK MST1 MTOR NEK1 NEK11 NEK2 NEK4 NEK6 NLK NTRK1 NTRK2 NUAK1 NUAK2 PAK1 PAK2 PAK3 PAK4 PAK5 PAK6 PBK PDGFRA PDGFRB PDK1 PDK2 PDPK1 PIM1 PIM2 PIM3 PKD1 PKD2 PKM PKMYT1 PLK1 PLK2 PLK3 PLK4 PNCK PRKAA1 PRKAA2 PRKACA PRKACB PRKACG PRKCA PRKCB PRKCD PRKCE PRKCG PRKCH PRKCI PRKCQ PRKCZ PRKD1 PRKD2 PRKDC PRKG1 RAF1 RET ROCK1 ROCK2 RPS6KA1 RPS6KA2 RPS6KA3 RPS6KB1 RPS6KB2 SGK1 SGK3 SLK SMG1 SRC SRPK1 SRRM1 STK10 STK11 STK25 STK3 STK38 STK38L TAF1 TESK1 TGFBR2 TLK1 TLK2 TP53RK TRPM6 TRPM7 TTK TYK2 UHMK1 ULK1 VRK1 VRK2 VRK3 WEE1 WNK2 YES1 ZAP70

Column: 41467_2021_22787_MOESM8_ESM.xlsx-Dataset3_PDTALL19-Kinase_Gene
Caption: based on the relative hyper- or dephosphorylation of the majority of its substrates47 (Fig. **6**)  Supplementary Dataset 6
Genes (192): AAK1 ABL1 ACTR2 ACVR2B AKT1 AKT2 AKT3 ARAF ATM ATR AURKA AURKB AURKC BCKDK BLVRA BRAF BUB1 CAMK2A CAMK2B CAMK2D CAMK2G CAMK4 CDC42BPA CDC42BPB CDC7 CDK1 CDK14 CDK16 CDK2 CDK3 CDK4 CDK5 CDK6 CDK7 CDK9 CHEK1 CHEK2 CHUK CILK1 CLK1 CLK2 CLK3 CLK4 CSK CSNK1A1 CSNK1D CSNK1E CSNK1G1 CSNK1G2 CSNK2A1 CSNK2A2 DAPK1 DMPK DYRK1A DYRK2 EGFR EIF2AK2 EPHB1 EPHB2 ERBB2 FGFR1 FLT1 GRK2 GRK6 GSK3A GSK3B GTF2F1 HASPIN HIPK1 HIPK2 IKBKB IRAK1 ITK LATS1 LCK LIMK1 LIMK2 LMTK2 MAK MAP2K1 MAP2K2 MAP2K3 MAP2K4 MAP2K5 MAP2K6 MAP2K7 MAP3K10 MAP3K11 MAP3K2 MAP3K5 MAP3K6 MAP3K7 MAP3K8 MAP4K3 MAP4K4 MAPK1 MAPK10 MAPK11 MAPK12 MAPK13 MAPK14 MAPK3 MAPK7 MAPK8 MAPK9 MAPKAPK2 MAPKAPK3 MAPKAPK5 MARK1 MARK2 MARK4 MELK MET MKNK1 MKNK2 MTOR NEK1 NEK2 NEK6 NEK9 NLK NUAK1 NUAK2 PAK1 PAK2 PAK3 PAK4 PAK5 PAK6 PDGFRB PDK1 PDK2 PDK3 PDK4 PDPK1 PIM1 PIM2 PIM3 PKD1 PKD2 PKMYT1 PLK1 PLK2 PLK3 PLK4 PRKAA1 PRKAA2 PRKAB1 PRKACA PRKACB PRKACG PRKCA PRKCB PRKCD PRKCE PRKCG PRKCH PRKCI PRKCQ PRKCZ PRKD1 PRKDC PRKG1 PRKG2 RAF1 RET ROCK1 ROCK2 RPS6KA1 RPS6KA2 RPS6KA3 RPS6KB1 RPS6KB2 SGK1 SLK SMG1 SRC STK10 STK11 STK25 SYK TAF1 TESK1 TGFBR2 TLK1 TLK2 TNIK TTK TYK2 UHMK1 WEE1 WNK1

Column: 41467_2021_22787_MOESM8_ESM.xlsx-Dataset3_PDTALL11-Kinase_Gene
Caption: based on the relative hyper- or dephosphorylation of the majority of its substrates47 (Fig. **6**)  Supplementary Dataset 6
Genes (189): AAK1 ABL1 ABL2 ACTR2 ACVR2B AKT1 AKT2 AKT3 ARAF ATM ATR AURKA AURKB AURKC BCKDK BLVRA BRAF BUB1 CAMK1 CAMK2A CAMK2B CAMK2D CAMK2G CAMK4 CDC42BPA CDC42BPB CDC7 CDK1 CDK14 CDK16 CDK2 CDK3 CDK4 CDK5 CDK6 CDK7 CDK9 CHEK1 CHEK2 CHUK CILK1 CLK1 CLK2 CLK3 CLK4 CSK CSNK1A1 CSNK1D CSNK1E CSNK1G1 CSNK1G2 CSNK2A1 CSNK2A2 DAPK1 DMPK DYRK1A DYRK2 EEF2K EGFR EIF2AK2 EPHB1 EPHB2 ERBB2 FGFR1 FLT1 GRK2 GRK6 GSK3A GSK3B GTF2F1 HASPIN HIPK1 HIPK2 IKBKB IRAK1 ITK LATS1 LCK LIMK1 LIMK2 LMTK2 MAK MAP2K1 MAP2K2 MAP2K3 MAP2K4 MAP2K5 MAP2K6 MAP2K7 MAP3K10 MAP3K2 MAP3K5 MAP3K6 MAP3K7 MAP3K8 MAP4K3 MAP4K4 MAPK1 MAPK10 MAPK11 MAPK12 MAPK13 MAPK14 MAPK3 MAPK7 MAPK8 MAPK9 MAPKAPK2 MAPKAPK3 MAPKAPK5 MARK1 MARK2 MARK4 MELK MET MKNK1 MKNK2 MTOR NEK1 NEK2 NEK6 NEK9 NLK NUAK1 NUAK2 PAK1 PAK2 PAK3 PAK4 PAK5 PAK6 PDGFRB PDK1 PDK2 PDK3 PDK4 PDPK1 PIM1 PKD1 PKD2 PKMYT1 PLK1 PLK2 PLK3 PLK4 PRKAA1 PRKAA2 PRKACA PRKACB PRKACG PRKCA PRKCB PRKCD PRKCE PRKCG PRKCH PRKCI PRKCQ PRKCZ PRKD1 PRKDC PRKG1 PRKG2 RAF1 RET ROCK1 ROCK2 RPS6KA1 RPS6KA2 RPS6KA3 RPS6KB1 RPS6KB2 SGK1 SLK SMG1 SRC STK10 STK11 STK25 TAF1 TESK1 TGFBR2 TLK1 TLK2 TNIK TTK TYK2 UHMK1 WEE1
